Gene lists read by software from the paper's tables and supplementary files (Rummagene). Names were converted to human gene symbols, whatever the organism studied; row order is not kept.

Genes (7): TEP1, SOD1, PDGFA, VEGFA, IGF2, SEMA3D, RUNX2
Column: 41598_2019_55188_MOESM1_ESM.docx-1-mRNA_ID
Caption: First Affliated Hospital of Guangzhou University of Chinese Medicine in Guangzhou, China between June 20**1**  Supplemental information

Genes (25): ARRB2, FN1, TEP1, PDGFA, ABHD17C, EIF4E, MMP8, PTPRS, ITPR3, AHNAK, HSP90B1, ZNF281, TLN1, TEAD2, SLC40A1, TMEM178A, DDX5, DLC1, CLCN3, ADD1, ATF7, KMT5A, MAB21L1, SEMA3D, SOD1
Column: 41598_2019_55188_MOESM1_ESM.docx-2-Possible_target_gene
Caption: First Affliated Hospital of Guangzhou University of Chinese Medicine in Guangzhou, China between June 20**1**  Supplemental information

Paper: PMC6908598
